Source: Rummagene, which extracts columns of genes from supplementary tables. Genes are given as human symbols even where the study used another organism, and not in the table's order.

Genes (13): HDAC10, HDAC2, HDAC3, HDAC5, HDAC7, HDAC8, HDAC9, SIRT2, SIRT3, SIRT4, SIRT5, SIRT6, SIRT7
Column: main.nxml--Unnamed_0
Caption: presence of certain localization domains in the HDAC protein (de Ruijter et al., 2003) (**Table 1**)  HDACs and related functions in the earHDAC1NuclearCytoplasmic, nuclearHDAC4HDAC6CytoplasmicSIRT1MitochondrialHDAC11

Genes (5): HDAC1, HDAC11, HDAC4, HDAC6, SIRT1
Column: main.nxml--HDAC_family_member

Paper: PMC5963466
